Gene lists read by software from the paper's tables and supplementary files (Rummagene). Names were converted to human gene symbols, whatever the organism studied; row order is not kept.

Genes (7): ACAA2 ACAT1 BDH1 HADHA HADHB HMGCL HMGCS2
Column: mmc2.pdf-0-Unnamed_0

Paper: PMC12494558
